Paper: PMC7285295
Gene lists read by software from the paper's tables and supplementary files (Rummagene). Names were converted to human gene symbols, whatever the organism studied; row order is not kept.

Column: JIR2020-3032425.nxml--Antibody_name
Caption: FlowJo software (Tree Star, San Carlos, CA, USA). The antibodies used are shown in **Table 1**  The antibodies used in flow cytometryCD19MHC class IICD5CD38CD80CD86CD21CD24CD23IgMIgDIL-10
Genes (9): CD19 CD24 CD38 CD5 CD80 CD86 CR2 FCER2 IL10
